Paper: PMC11563798
Source: Rummagene, which extracts columns of genes from supplementary tables. Genes are given as human symbols even where the study used another organism, and not in the table's order.

Column: Table1.csv--Immune_Subtype
Genes (5): C2, C6, C4A, C3, C5
